Paper: PMC9327171
Source: Rummagene, which extracts columns of genes from supplementary tables. Genes are given as human symbols even where the study used another organism, and not in the table's order.

Column: 12883_2022_Article_2781.nxml--Monocyte_its_subsets_and_activation_markers
Caption: [25], we chose three panels of antibodies, with each panel containing eight antibodies. Table **1**  The three flow cytometry panels of antibodies with the intention of different population screening. Following BD whole blood staining protocols, we chose three panels of antibodies, with each panel containing eight antibodies as shown in the tableCD3CD4CD11cHLA-DRCD123CD86CD19CD80
Genes (5): CD36 NCAM1 CD86 CD163 CD14

Column: 12883_2022_Article_2781.nxml--Unnamed_4
Genes (5): CD19 CD86 CD80 IL3RA CD4
